Paper: PMC12015331
Source: Rummagene, which extracts columns of genes from supplementary tables. Genes are given as human symbols even where the study used another organism, and not in the table's order.

Column: 41598_2025_96683_MOESM3_ESM.xlsx-Table_S1-Unnamed_8
Genes (15): ADCYAP1, CHGA, CHRNB2, CXXC4, FGB, GRP, INSM1, KCND2, MLLT11, MYCL, NEFM, PCSK1N, SDHC, SEZ6, WNT11

Column: 41598_2025_96683_MOESM3_ESM.xlsx-Table_S1-Unnamed_9
Genes (16): ADORA1, ASCL1, ASXL3, CACNA1E, CARMIL3, CDC25B, ENO2, FGG, INSM1, LEMD1, NUF2, SCG3, SDHB, SEC11C, SYT4, XKR7

Column: 41598_2025_96683_MOESM3_ESM.xlsx-Table_S1-Unnamed_10
Genes (16): ADRA2C, ASCL1, ASPM, CHRNB2, KCNC1, MAP10, NEUROD1, NOL4, NPY, PROX1, SCG2, SCN3A, SDHAF2, SNAP25, SPAG17, TTR

Column: 41598_2025_96683_MOESM3_ESM.xlsx-Table_S1-Unnamed_11
Genes (15): ADAMTS18, AGAP2, BAALC, CACNA2D4, CCND1, ENO2, NRSN1, PCSK1, PROX1, PTHLH, SMPD3, SOX2, SRRM4, TMEM145, TPH1

Column: 41598_2025_96683_MOESM3_ESM.xlsx-Table_S1-Unnamed_12
Genes (14): AGBL4, C12orf56, CCDC88A, CDH2, CELF3, CHGA, CRMP1, ELAVL4, GRPR, NCAM1, PCSK1, RRM2, TPPP3, VHL

Column: 41598_2025_96683_MOESM3_ESM.xlsx-Table_S1-Unnamed_13
Genes (14): AR, ASCL1, CPE, CRYBG2, DCX, HTR1A, NKX2-1, NRXN1, PCSK1, PROX1, RET, SCG3, SEZ6, TRIM55

Column: 41598_2025_96683_MOESM3_ESM.xlsx-Table_S1-Unnamed_14
Genes (14): AK7, ASCL1, CHRD, ENO2, FAM161A, FXYD6, HTR1B, KIF1B, KLK3, RGS7, SCG2, SOX2, SPDEF, SVOP

Column: 41598_2025_96683_MOESM3_ESM.xlsx-Table_S1-Unnamed_15
Genes (13): AMDHD1, DSCAML1, FAM178B, INSM1, KLK2, MDH2, POU3F2, RAB3C, SCG3, SCG5, SRRM4, SSTR1, TMPRSS3

Column: 41598_2025_96683_MOESM3_ESM.xlsx-Table_S1-Unnamed_16
Genes (13): ANKRD36, ASCL1, DAPL1, FGF9, KLHL14, LMO3, SDHA, SEC11C, SEMA3A, SRRM4, SSTR2, TMEM176A, TMPRSS2

Column: 41598_2025_96683_MOESM3_ESM.xlsx-Table_S1-Unnamed_17
Genes (13): ANP32E, CRMP1, CRYBA2, FH, FKBP5, IGFBP5, INSRR, NELL1, NKX2-1, NPTX1, SEZ6, SSTR3, SYP

Column: 41598_2025_96683_MOESM3_ESM.xlsx-Table_S1-Unnamed_18
Genes (13): AP3B2, AR, DDC, KLHL14, NKX3-1, NRCAM, PHF19, RIMBP2, SCG2, SLC25A11, SSTR4, ST8SIA3, TMEM176B

Column: 41598_2025_96683_MOESM3_ESM.xlsx-Table_S1-Unnamed_19
Genes (12): APLP1, BEX1, DNER, JAM3, MAX, NKX3-1, PLPP1, RNF183, SCG5, SSTR5, SVOP, SYT1

Column: 41598_2025_96683_MOESM3_ESM.xlsx-Table_S1-Unnamed_20
Genes (13): ARHGAP11B, HGFAC, JAKMIP2, KIF1A, KLK12, KLK3, PMEPA1, PRDM8, SLC31A2, SYT11, TMEM127, TMEM176A, TOX

Column: 41598_2025_96683_MOESM3_ESM.xlsx-Table_S1-Unnamed_21
Genes (11): ADGRL3, ASAP1, CADPS, CCKAR, CHGB, CHRNA2, CPLX2, DLST, GLT8D2, INSM1, PHGR1

Column: 41598_2025_96683_MOESM3_ESM.xlsx-Table_S1-Unnamed_22
Genes (12): ALDH1A3, ASTN1, CCKBR, CELF3, CNTN5, DNMT3A, IGFBPL1, MSMB, PKIB, SLC45A3, TAGLN3, XKR7

Column: 41598_2025_96683_MOESM3_ESM.xlsx-Table_S1-Unnamed_23
Genes (12): ASXL3, CBLN2, DNAJC12, ELAVL3, EPAS1, FAM241A, MAST1, NPY1R, PLS1, SRRM3, STEAP4, TARP

Column: 41598_2025_96683_MOESM3_ESM.xlsx-Table_S1-Unnamed_24
Genes (11): ATAD5, ECT2, EPHA7, MEN1, NAP1L2, NICOL1, NPY2R, RIMBP2, RUNDC3A, STEAP2, TAGLN3

Column: 41598_2025_96683_MOESM3_ESM.xlsx-Table_S1-Unnamed_25
Genes (10): ATP1A3, CDKN1B, CHRNA3, NKX2-1, NPY4R, PEX5L, PRSS16, S100A14, SCN3A, STEAP1

Column: 41598_2025_96683_MOESM3_ESM.xlsx-Table_S1-Unnamed_26
Genes (10): CACNA1A, CHGB, ERGIC1, IFNG, KRT5, NPY5R, QPCT, TENM3, UCHL1, UNC13A

Column: 41598_2025_96683_MOESM3_ESM.xlsx-Table_S1-Unnamed_27
Genes (11): BEGAIN, BEX1, CENPE, FANCL, GRP, KRT6A, MAGEA3, TARP, TSC1, TUBB2B, VIPR1

Column: 41598_2025_96683_MOESM3_ESM.xlsx-Table_S1-Unnamed_28
Genes (11): ADCYAP1, BEND5, CENPU, KRT6B, NPTX1, SH3GL2, SLC45A3, TAGLN3, TOX, TSC2, VIPR2

Column: 41598_2025_96683_MOESM3_ESM.xlsx-Table_S1-Unnamed_29
Genes (11): BASP1, BIRC5, CDKN2C, CENPK, ERGIC1, FAM161A, FGFBP1, LHX2, LPA, PROX1, PTH1R

Column: 41598_2025_96683_MOESM3_ESM.xlsx-Table_S1-Unnamed_30
Genes (10): APLP1, BRSK1, CCNB1, CDKN1A, CUX2, FOXA2, KIF19, PAPPA2, QDPR, VEGFA

Column: 41598_2025_96683_MOESM3_ESM.xlsx-Table_S1-Unnamed_31
Genes (8): BSN, CDKN2B, DLL3, FOXD1, KLK3, LCT, NRXN1, UCHL1

Column: 41598_2025_96683_MOESM3_ESM.xlsx-Table_S1-Unnamed_32
Genes (9): DNMT1, MAFA, MAOB, NCAM1, PCSK1, RDM1, RGS7, SKIDA1, ZG16B

Column: 41598_2025_96683_MOESM3_ESM.xlsx-Table_S1-Unnamed_33
Genes (9): CACNA1A, CHGB, ELAVL4, EML1, KCNJ11, PLA2G2A, RGPD2, SPX, TUBB2B

Column: 41598_2025_96683_MOESM3_ESM.xlsx-Table_S1-Unnamed_34
Genes (9): C12orf42, FGF9, GCGR, KLK2, NLGN4X, PEG10, SCGN, TC2N, UCP2

Column: 41598_2025_96683_MOESM3_ESM.xlsx-Table_S1-Unnamed_35
Genes (9): ACP3, C12orf56, HOXA11, INA, RAB3C, RBP5, TRPV6, YY1, ZACN

Column: 41598_2025_96683_MOESM3_ESM.xlsx-Table_S1-Unnamed_36
Genes (9): AR, ARMC5, FOLH1, HEPACAM2, HSD17B3, NPPA, PROSER3, SCG2, SCGN

Column: 41598_2025_96683_MOESM3_ESM.xlsx-Table_S1-Unnamed_37
Genes (9): BRME1, IZUMO4, KDM1A, KLK3, PCSK2, SCG3, SPDEF, SV2A, VGF

Column: 41598_2025_96683_MOESM3_ESM.xlsx-Table_S1-Unnamed_38
Genes (9): CIMIP2C, GNAS, HES6, KLK2, NKX3-1, NRCAM, PAGE2B, SNAP25, SYP

Column: 41598_2025_96683_MOESM3_ESM.xlsx-Table_S1-Unnamed_39
Genes (8): ENO2, GALNT13, LMNA, NKX3-1, SLC38A11, SOX2, SYP, ZGRF1

Column: 41598_2025_96683_MOESM3_ESM.xlsx-Table_S1-Unnamed_40
Genes (8): BEX1, C6orf118, HRAS, KLK4, NCAM1, NPY, SPOCK1, STMN1

Column: 41598_2025_96683_MOESM3_ESM.xlsx-Table_S1-Unnamed_41
Genes (7): AR, GABRA3, PRKAR1A, SHOX2, SLITRK6, SPDEF, ST18

Column: 41598_2025_96683_MOESM3_ESM.xlsx-Table_S1-Unnamed_42
Genes (6): CA8, CRABP1, FGF14, PRELP, PTCHD4, SLC45A3

Column: 41598_2025_96683_MOESM3_ESM.xlsx-Table_S1-Unnamed_43
Genes (7): ADRB2, AR, CCNE2, MLLT11, MTCL3, PNMA5, ST18

Column: 41598_2025_96683_MOESM3_ESM.xlsx-Table_S1-Unnamed_44
Genes (7): ARHGEF39, BAALC, CPNE4, E2F7, MS4A8, PTPRT, SPDEF

Column: 41598_2025_96683_MOESM3_ESM.xlsx-Table_S1-Unnamed_45
Genes (7): ALDH1A3, C9orf40, CATSPERE, ERC2, KIF1A, RIMS2, STEAP1

Column: 41598_2025_96683_MOESM3_ESM.xlsx-Table_S1-Unnamed_46
Genes (6): BSN, CA10, CEL, KCNQ5, MAP9, STEAP2

Column: 41598_2025_96683_MOESM3_ESM.xlsx-Table_S1-Unnamed_47
Genes (6): C1orf116, CA8, DPYSL3, DUOXA1, LCN15, NOL4

Column: 41598_2025_96683_MOESM3_ESM.xlsx-Table_S1-Unnamed_48
Genes (6): ATP6V0D2, CA9, CLSPN, ERGIC1, NAV2, TUBB2B

Column: 41598_2025_96683_MOESM3_ESM.xlsx-Table_S1-Unnamed_49
Genes (6): CACNA1A, FAM111B, LATS2, SLC36A4, SSC5D, SYP

Column: 41598_2025_96683_MOESM3_ESM.xlsx-Table_S1-Unnamed_50
Genes (6): ADAM7, CAMP, CGA, NKX3-1, SYT13, ZWINT

Column: 41598_2025_96683_MOESM3_ESM.xlsx-Table_S1-Unnamed_51
Genes (6): CDK1, CDYL2, KNL1, PMEPA1, STMN2, STMN3

Column: 41598_2025_96683_MOESM3_ESM.xlsx-Table_S1-Unnamed_52
Genes (6): CCDC150, CELF4, FXYD6, HOMER2, MKI67, SPDEF

Column: 41598_2025_96683_MOESM3_ESM.xlsx-Table_S1-Unnamed_53
Genes (6): LCORL, ODAD3, SULT4A1, TFAP2C, TROAP, ZBTB16

Column: 41598_2025_96683_MOESM3_ESM.xlsx-Table_S1-Unnamed_54
Genes (6): CFAP45, CNTNAP2, ESPL1, RBM38, TMEM61, ZG16B

Column: 41598_2025_96683_MOESM3_ESM.xlsx-Table_S1-Unnamed_55
Genes (6): ASCL1, CDC7, EPHX2, MB, SCN3A, SNAP25

Column: 41598_2025_96683_MOESM3_ESM.xlsx-Table_S1-Unnamed_56
Genes (6): ACP3, CDCA2, PROX1, SLC45A3, SLITRK6, TNFRSF25

Column: 41598_2025_96683_MOESM3_ESM.xlsx-Table_S1-Unnamed_57
Genes (6): C8orf34, CDKN2A, CHD7, DDC, GLUD1, ZIC2

Column: 41598_2025_96683_MOESM3_ESM.xlsx-Table_S1-Unnamed_58
Genes (5): CDKN2C, HOXB3, KCNJ6, PLA2G2A, SLC44A4

Column: 41598_2025_96683_MOESM3_ESM.xlsx-Table_S1-Unnamed_59
Genes (6): CCND1, CELSR3, KCNB2, LIPH, LY6H, NKX2-1

Column: 41598_2025_96683_MOESM3_ESM.xlsx-Table_S1-Unnamed_60
Genes (6): CEP78, KCNK3, KLK3, NAV2, SCG3, TRIM9

Column: 41598_2025_96683_MOESM3_ESM.xlsx-Table_S1-Unnamed_61
Genes (6): CDKN3, CGA, GULP1, HOXB2, PLPP1, TLCD3B

Column: 41598_2025_96683_MOESM3_ESM.xlsx-Table_S1-Unnamed_62
Genes (6): CHGA, CHRNA3, CWH43, FIBCD1, GRTP1, PGBD5

Column: 41598_2025_96683_MOESM3_ESM.xlsx-Table_S1-Unnamed_63
Genes (6): AMTN, CHRNB2, SCG3, STX1A, SYT13, YAP1

Column: 41598_2025_96683_MOESM3_ESM.xlsx-Table_S1-Unnamed_64
Genes (6): CCNB2, CHST8, CRTAC1, ELAVL4, PAX9, SYNGR2

Column: 41598_2025_96683_MOESM3_ESM.xlsx-Table_S1-Unnamed_65
Genes (6): ADGRB1, ALDH6A1, CIB2, FOXA2, FYN, PRC1

Column: 41598_2025_96683_MOESM3_ESM.xlsx-Table_S1-Unnamed_66
Genes (6): CPT1C, HOXD10, NAP1L2, ORC6, RAB27B, SLC35D3

Column: 41598_2025_96683_MOESM3_ESM.xlsx-Table_S1-Unnamed_67
Genes (6): CRABP1, CXCL11, E2F8, ESPN, HPN, TOX3

Column: 41598_2025_96683_MOESM3_ESM.xlsx-Table_S1-Unnamed_68
Genes (6): ASPM, CRIP1, CRISP3, GINS2, NLRP1, RGS10

Column: 41598_2025_96683_MOESM3_ESM.xlsx-Table_S1-Unnamed_69
Genes (5): CSPG4, PKHD1, RFX2, RILPL2, TOP2A

Column: 41598_2025_96683_MOESM3_ESM.xlsx-Table_S1-Unnamed_70
Genes (5): ACP3, BIRC5, CTHRC1, DPP4, MAST1

Column: 41598_2025_96683_MOESM3_ESM.xlsx-Table_S1-Unnamed_71
Genes (5): ADCY2, DCLK1, GNAZ, HOXB13, NPTX1

Column: 41598_2025_96683_MOESM3_ESM.xlsx-Table_S1-Unnamed_72
Genes (5): DENND2A, ICAM3, PRC1, SIGLEC5, TYMS

Column: 41598_2025_96683_MOESM3_ESM.xlsx-Table_S2-Unnamed_5
Genes (5): ACTA2, CLDN5, EPCAM, LUM, PTPRC

Column: 41598_2025_96683_MOESM3_ESM.xlsx-Table_S2-Unnamed_6
Genes (12): AR, CD19, CD3D, CD68, CDH1, CHGA, DCN, JCHAIN, KIT, NKG7, PECAM1, RGS5

Column: 41598_2025_96683_MOESM3_ESM.xlsx-Table_S2-Unnamed_7
Genes (12): CD3E, CHGB, DST, FBLN1, GZMB, HLA-DQB1, KLK2, MS4A1, MZB1, NOTCH3, TPSB2, VWF

Column: 41598_2025_96683_MOESM3_ESM.xlsx-Table_S2-Unnamed_8
Genes (12): APOE, CCR7, CDH5, COL1A1, IL7R, KLK3, KLRD1, KRT8, MS4A2, PDGFRB, SYP, ZBP1

Column: 41598_2025_96683_MOESM3_ESM.xlsx-Table_S2-Unnamed_9
Genes (11): C1QA, CD200, CD79A, COL6A3, COXFA4L2, ENO2, JCHAIN, LCN2, NKG7, TMPRSS2, TPSAB1

Column: 41598_2025_96683_MOESM3_ESM.xlsx-Table_S4-Table_S4_The_importance_of_feature_genes
Genes (100): ACYP1, ADCYAP1, AKR7A3, AMIGO2, APLP1, ASF1B, ASPHD1, ASPM, BARD1, BEX1, CA8, CAMK2N2, CCNE2, CDH2, CDK1, CDKN2A, CDKN2C, CDKN3, CDT1, CELF4, CENPF, CENPK, CENPW, CHEK1, CHGA, CHGB, CLSPN, CRMP1, CRYBA2, DLL3, DNER, E2F1, ECT2, ELAVL3, ESPL1, FAM111B, FBXO5, FIGNL1, FOXA2, GGH, GINS2, GPSM2, HELLS, HEPACAM2, HMGB3, INSM1, KLK3, KLK4, LCN15, MCM4, MEST, MLLT11, MSMB, MYBL2, NOL4, NPTX1, NUF2, NUSAP1, ORC6, PEG10, PRC1, PROX1, PSMC3IP, PTTG1, RAB27B, RFC4, RIMKLA, RIMS2, RUNDC3A, SCG2, SCG3, SCGN, SLC44A4, SLC45A3, SMC2, SMC4, SNAP25, SOX2, SPDEF, SRRM3, ST18, STMN1, STX1A, SYP, TAGLN3, TMEM176A, TMPRSS2, TOP2A, TPX2, TRIM9, TSPAN1, TUBB2B, TYMS, UBE2C, UBE2T, UCHL1, UHRF1, VGF, ZG16B, ZWINT

Column: 41598_2025_96683_MOESM3_ESM.xlsx-Table_S6-Unnamed_5
Genes (919): ABAT, ABCB4, ABCC4, ACAA2, ACADL, ACADSB, ACKR1, ACP3, ACSM1, ACSM3, ACSS3, ACTL6B, ACYP1, ADAM22, ADAM7, ADAM9, ADAMTS14, ADAMTS18, ADCY2, ADCYAP1, ADD2, ADGB, ADGRB1, ADGRL2, ADGRL3, ADHFE1, ADI1, ADORA1, ADRA2C, ADRB1, ADRB2, ADTRP, AGAP2, AGBL4, AGR2, AGR3, AGTR1, AK7, ALDH1A3, ALDH2, ALDH6A1, ALOX15B, AMD1, AMDHD1, AMER3, AMTN, ANGPT1, ANKRD22, ANKRD36, ANP32E, ANPEP, ANXA1, ANXA3, AP3B2, APC, APLP1, APLP2, AR, ARHGAP11B, ARHGAP42, ARHGAP6, ARHGEF2, ARHGEF37, ARHGEF39, ARHGEF5, ARMC5, ASAP1, ASCL1, ASPM, ASTN1, ASXL3, ATAD5, ATP1A3, ATP6V0D2, ATRX, B3GALT5, B3GNT3, BAALC, BAG3, BASP1, BCAS1, BEGAIN, BEND5, BEX1, BICDL2, BIRC5, BLNK, BMPR1B, BRINP1, BRINP3, BRME1, BRSK1, BSN, C12orf42, C12orf56, C1orf116, C6orf118, C8orf34, C9orf40, CA10, CA8, CA9, CACNA1A, CACNA1E, CACNA2D3, CACNA2D4, CADPS, CALCA, CAMK1D, CAMKK2, CAMP, CARMIL3, CATSPERE, CBLN2, CCDC150, CCDC69, CCDC88A, CCK, CCKAR, CCKBR, CCL3, CCNB1, CCNB2, CCND1, CCNE2, CCNG2, CD177, CD302, CD9, CDC25B, CDC7, CDCA2, CDCA8, CDH17, CDH2, CDH7, CDK1, CDK6, CDKAL1, CDKN1A, CDKN1B, CDKN2A, CDKN2B, CDKN2C, CDKN3, CDO1, CDYL2, CEACAM1, CEL, CELF3, CELF4, CELSR3, CENPE, CENPK, CENPU, CEP78, CFAP184, CFAP45, CGA, CGREF1, CHADL, CHD7, CHGA, CHGB, CHRD, CHRNA2, CHRNA3, CHRNA9, CHRNB2, CHST8, CIB1, CIB2, CIMIP2C, CKS1B, CLCF1, CLSPN, CNTN5, CNTNAP2, COBLL1, COL12A1, COL2A1, COLEC12, COMT, CORO1B, COXFA4L2, CPE, CPEB2, CPLX2, CPNE3, CPNE4, CPT1C, CRABP1, CREB3L4, CRIP1, CRISP2, CRISP3, CRISPLD1, CRMP1, CROT, CRP, CRTAC1, CRYBA2, CRYBG2, CRYL1, CRYM, CSGALNACT1, CSPG4, CTAG1A, CTHRC1, CUX2, CWH43, CXCL11, CXXC4, CYB561, CYP39A1, CYP4F11, CYP4F12, CYP4F2, DAND5, DAPL1, DCLK1, DCX, DDC, DENND2A, DHRS3, DLL3, DLST, DLX4, DMBX1, DNAI1, DNAI2, DNAJC12, DNAJC6, DNAJC9, DNASE2B, DNER, DNMT1, DNMT3A, DOK6, DONSON, DPP4, DPYSL2, DPYSL3, DPYSL4, DPYSL5, DSC3, DSCAML1, DTX1, DUOXA1, E2F1, E2F2, E2F7, E2F8, ECT2, EDA, EFNB1, EFNB3, EHF, EID2B, ELAVL3, ELAVL4, ELF4, ELL2, ELMO1, ELOVL7, EMB, EML1, ENDOD1, ENO2, EPAS1, EPHA7, EPHX2, EPN3, ERBB3, ERC2, ERGIC1, ESPL1, ESPN, EVA1A, EZH2, FAM111B, FAM153A, FAM161A, FAM178B, FAM184A, FAM241A, FANCA, FANCL, FAS, FBP1, FBXO43, FECH, FGF11, FGF14, FGF9, FGFBP1, FH, FHAD1, FIBCD1, FKBP5, FMN2, FMO5, FOLH1, FOXA2, FOXD1, FOXD2, FOXN4, FRMD3, FRMD5, FRMPD2, FSD1, FXYD6, FYN, GABBR2, GABRA3, GAL, GALM, GALNT13, GALNT14, GALNT7, GASK1B, GATA2, GCGR, GFI1, GGH, GHR, GINS2, GJB1, GJC1, GLB1L2, GLT8D2, GLUD1, GLUD2, GLYATL1, GNAO1, GNAS, GNAZ, GNG12, GNG7, GOLGA7B, GOLM1, GPC2, GPR153, GPR160, GPRIN1, GREB1, GREM2, GRHL2, GRIK3, GRIN2D, GRM8, GRP, GRPR, GRTP1, GTSE1, GUCY1A1, GULP1, H2AC18, H2AJ, HAUS8, HCN3, HCN4, HEPACAM2, HES6, HGD, HGFAC, HLA-DMB, HLA-DRB5, HMGN3, HOMER2, HOOK3, HOXA11, HOXB13, HOXB2, HOXB3, HOXB4, HOXD10, HOXD3, HPN, HPSE, HRAS, HS3ST4, HSD17B3, HTR1A, HTR1B, ICAM3, IDH1, IFI27L2, IFNG, IGFBP5, IGFBPL1, IKZF2, IL1R1, IL1RAPL1, IMMP2L, INA, INSM1, INSRR, IQGAP2, ITGB3BP, ITM2A, ITM2B, IZUMO4, JAKMIP2, JAM3, KCNB2, KCNC1, KCND2, KCNH6, KCNH7, KCNJ11, KCNJ6, KCNK3, KCNMB2, KCNQ5, KCTD16, KDM1A, KIAA0319, KIAA0408, KIF19, KIF1A, KIF1B, KIF5A, KIT, KL, KLF9, KLHL13, KLHL14, KLHL32, KLK11, KLK12, KLK15, KLK2, KLK3, KLK4, KNL1, KNTC1, KPNA2, KRT5, KRT6A, KRT6B, LACTB, LAMB1, LATS2, LCN15, LCORL, LCT, LDAF1, LDHD, LEFTY1, LEMD1, LGALSL, LGR4, LHX2, LIG1, LIPH, LMNA, LMNB1, LMO3, LPA, LPL, LRRC26, LRRC8C, LRTM2, LTBR, LTF, LUZP2, LXN, LY6H, LZTS1, MAFA, MAGEA3, MALT1, MAOB, MAP10, MAP1A, MAP9, MAPRE2, MAST1, MAT1A, MAX, MB, MCAM, MCM2, MCM3, MCM6, MDH2, MEN1, MESP1, MEST, MGST1, MID2, MIPEP, MKI67, MLEC, MLLT11, MLPH, MPP7, MS4A8, MSMB, MST1R, MSX2, MT1E, MTCL3, MUC1, MYBL1, MYBL2, MYBPC1, MYCL, MYCN, MYO7A, MYT1, NANS, NAP1L2, NAV2, NCAM1, NEDD4L, NEFL, NEFM, NELL1, NEUROD1, NEXMIF, NF1, NFASC, NFIL3, NFIX, NHSL3, NICOL1, NKD2, NKX2-1, NKX3-1, NLGN4X, NLRP1, NMU, NOL4, NOSTRIN, NOTCH2, NOTCH4, NPPA, NPPB, NPTX1, NPTX2, NPY, NPY1R, NPY2R, NPY4R, NPY5R, NR0B2, NRCAM, NRM, NRSN1, NRXN1, NTN4, NTNG1, NUDT4, NUF2, ODAD3, ODAM, OLFM1, OLIG1, ONECUT2, OPRK1, OR51E2, ORC6, OSBPL6, PACSIN3, PAGE2B, PAM, PAPPA2, PARP6, PAX2, PAX9, PCBP3, PCCA, PCDHA2, PCDHB9, PCSK1, PCSK1N, PCSK2, PDGFA, PDIA5, PDZD4, PEBP4, PEG10, PEX11A, PEX5L, PGBD5, PGF, PHF19, PHGR1, PIEZO1, PKHD1, PKIB, PKNOX2, PKP1, PLA2G2A, PLA2G4F, PLAUR, PLCD4, PLCL2, PLEKHG4, PLEKHG4B, PLEKHH1, PLEKHH2, PLEKHS1, PLPP1, PLS1, PLXNA2, PLXNC1, PMEPA1, PNMA2, PNMA5, PNMA8A, PNPLA4, POLB, POLD4, POU3F2, PPFIBP1, PPM1D, PPM1H, PPM1K, PRC1, PRDM8, PRELID2, PRELP, PRKAR1A, PROCA1, PROSER3, PROX1, PRSS16, PSCA, PSD2, PSIP1, PSRC1, PTCHD4, PTGS2, PTH1R, PTHLH, PTPRT, PWWP3B, QDPR, QPCT, RAB27A, RAB27B, RAB33A, RAB3C, RAB6C, RB1, RBBP8, RBM38, RBP5, RBPMS2, RDH11, RDM1, REEP1, REEP2, REPS2, REST, RET, REXO2, RFPL1, RFPL2, RFX2, RFX6, RGPD2, RGS10, RGS7, RHEBL1, RHOU, RIBC2, RILPL2, RIMBP2, RIMS2, RIPK2, RNASEH2A, RNF149, RNF182, RNF183, RNF41, RNFT2, RORC, RPS6KL1, RRAS, RRAS2, RRM2, RUNDC3A, RWDD2A, RXFP1, S100A14, SAMD13, SC5D, SCG2, SCG3, SCG5, SCGB2A1, SCGN, SCN3A, SCN8A, SDHA, SDHAF2, SDHB, SDHC, SDHD, SEC11C, SEC14L2, SEL1L, SEM1, SEMA3A, SEMA5A, SEMA5B, SERINC5, SERP1, SERP2, SETD7, SEZ6, SEZ6L, SFT2D1, SGCE, SGMS1, SH2D4A, SH3GL2, SHOX2, SI, SIDT1, SIDT2, SIGLEC5, SIM2, SIX2, SKIDA1, SLC16A9, SLC17A4, SLC22A5, SLC25A11, SLC26A3, SLC26A4, SLC30A4, SLC31A2, SLC35D3, SLC35F2, SLC36A4, SLC38A11, SLC39A6, SLC39A8, SLC43A1, SLC44A4, SLC45A3, SLC8A2, SLCO2A1, SLCO3A1, SLFN13, SLITRK6, SMARCA2, SMPD3, SNAP23, SNAP25, SNCAIP, SOCS2, SORD, SOX11, SOX2, SPAG17, SPATA13, SPC24, SPDEF, SPEF1, SPOCK1, SPRY1, SPTSSB, SPX, SRGAP1, SRRM3, SRRM4, SRXN1, SSC5D, SSTR1, SSTR2, SSTR3, SSTR4, SSTR5, ST18, ST6GALNAC1, ST8SIA3, STAP2, STAT6, STEAP1, STEAP2, STEAP4, STMN1, STMN2, STMN3, STON1, STON1-GTF2A1L, STOX1, STX19, STX1A, STX2, STXBP6, SULT1A4, SULT2B1, SULT4A1, SV2A, SVOP, SYN1, SYN2, SYNGR2, SYNPO2L, SYP, SYT1, SYT11, SYT13, SYT4, TACC1, TACC2, TACC3, TACSTD2, TAGLN3, TANC1, TAOK3, TARP, TBC1D4, TC2N, TCIM, TEKT2, TENM3, TENT5A, TFAP2C, TFF1, TFF3, TGM2, TGM3, THRB, TIMELESS, TLCD3B, TLE2, TLE6, TMCC3, TMEFF2, TMEM117, TMEM127, TMEM132E, TMEM144, TMEM145, TMEM176A, TMEM176B, TMEM184C, TMEM192, TMEM61, TMEM87A, TMOD2, TMPRSS11E, TMPRSS2, TMPRSS3, TMPRSS6, TNFAIP3, TNFRSF25, TNIK, TNNI3, TNNT1, TOP2A, TOX, TOX3, TPD52L1, TPH1, TPPP3, TPSAB1, TPX2, TRIM55, TRIM9, TROAP, TRPM4, TRPS1, TRPV6, TSC1, TSC2, TSPAN33, TSPAN8, TTR, TUBA1C, TUBB2B, TUT7, TXK, TYMS, UBE2C, UCHL1, UCP2, UGT2B15, UHRF1, UNC13A, USP11, VEGFA, VGF, VHL, VIPR1, VIPR2, WDR62, WNT11, WSCD1, WWP1, XKR7, YAP1, YY1, ZACN, ZBTB16, ZC3H12A, ZCCHC24, ZFP36L2, ZG16B, ZGRF1, ZHX2, ZIC2, ZMAT4, ZMYND10, ZNF217, ZNF350, ZNF367, ZNF532, ZNF613, ZNF615, ZWINT

Column: 41598_2025_96683_MOESM3_ESM.xlsx-Table_S8-Table_S8_The_CaCTS_of_the_master_regulator_of_each_subtype
Genes (53): BBX, BHLHE40, CXXC5, DDIT3, DLX5, DLX6, E2F1, ETV1, ETV5, FOXD1, HES1, HES6, HOXA11, HOXB5, HOXD8, ID1, ID3, KCMF1, KLF10, KLF4, MLXIP, MYBL2, NEUROD1, NFATC4, NFIA, NFIB, NME2, NR4A1, ONECUT2, PLSCR1, POU2F3, PRDM2, RFX4, RORA, RUNX1, SMAD5, SMYD3, SOX2, SOX9, SPEN, ST18, STAT3, TBX2, TBX3, TOX3, TWIST1, YAP1, YBX3, ZIC2, ZKSCAN1, ZNF322, ZNF511, ZNF90

Column: 41598_2025_96683_MOESM3_ESM.xlsx-Figure_6I-Unnamed_0
Genes (30): ACTL6B, AR, ASCL1, CDH2, CELF3, CHGA, CHRNB2, E2F1, FN1, HES6, HOXB5, ID3, INSM1, KLK3, LMO3, MCAM, NEUROD1, NKX3-1, ONECUT2, PCSK1, POU2F3, POU3F2, SNAP25, SOX2, SPDEF, SRRM4, SYP, TMPRSS2, VIM, YAP1

Column: 41598_2025_96683_MOESM3_ESM.xlsx-Table_S10-Unnamed_1
Genes (186): A4GALT, ADCYAP1, ADISSP, ADSS1, AGR2, AGT, AKR7A3, AKT3, ANGPT2, ANKHD1, AOPEP, APOD, ARC, AREG, ARTN, ASPM, ASPSCR1, ATCAY, ATP5F1A, ATP5MC1, ATP5MC2, ATP5PB, ATP5PF, ATP5PO, AZGP1, BAALC, BBLN, BEX1, BMP7, C12orf75, C15orf61, C18orf32, C1QL1, C21orf58, C2CD4B, C8orf82, CA9, CALCA, CALCB, CALML3, CALY, CDKAL1, CHGB, CHLSN, CLU, CNTN1, COXFA4L2, CRABP1, CRYBG3, CST1, CXCL2, CYBA, DEPDC1, DLX5, DNER, DPYSL5, DUSP26, EBF1, EEF1G, ELAVL2, ELAVL3, EMID1, EMX2, ENTPD2, ETNK2, FHL1, FKBP10, FN1, FOXA2, FRMPD2, FST, FSTL1, GAP43, GGH, GJB1, GKAP1, GNAO1, GPR155, H2AJ, HES6, HOXB5, ID3, IFI27, IGFBP7, ITGA3, KCNK1, KIF19, KLHL35, KREMEN1, KRT19, KRT7, LAMC1, LCN15, LGALS3, LGALSL, LMO2, LY6E, LY6H, LY6K, MAST4, MGAT5, MGP, MS4A8, MTARC1, MUCL1, MX1, NANOS1, NEB, NEDD9, NFATC4, NFIB, NICOL1, NLRP1, NME2, NPPA, NPPB, NRP2, NSD3, NSMF, NUPR2, OLFM1, OR51E1, ORMDL3, OTUD1, PCDH19, PDLIM2, PHGR1, PHLDA1, PLAC8, PLAC9, PMEPA1, PPP1R1B, PRAC1, PRR15, PSMA6, PTPRZ1, PYGL, RAB5IF, RAMP2, RBP1, RGS19, RNF43, RTRAF, RUNX1T1, S100A1, SCG2, SCGN, SCHIP1, SCIN, SCN3A, SEC11C, SELENOF, SELENOP, SELENOW, SEM1, SERGEF, SERPINA1, SGK1, SKAP1, SMAD9, SMIM26, SMOC2, SOHLH1, SSTR2, STMP1, STX19, SYT5, TACSTD2, TFF1, TMEM158, TMEM61, TNFAIP2, TNFRSF11B, TNNI3, TOX, TPD52L1, TRIM59, TSPAN1, TSPAN8, TTC39A, UPP1, VGF, VIM, WIPI1, ZNRF3, ZYX
